Paper: PMC4143936 (part 2 of 2)
Source: Rummagene, which extracts columns of genes from supplementary tables. Genes are given as human symbols even where the study used another organism, and not in the table's order.

Column: ncomms5649-s3.xls-B-cell-Name
Genes (60): VPREB3, FBH1, PLPP5, AMPD1, TNFRSF17, SSR1, TCF3, LZTFL1, SEC62, PNOC, OSBPL10, EAF2, TCL1A, CD19, TRAM1, JUN, CPNE5, GPRC5D, GNG7, FCRL5, PDIA4, SPATS2, FCRLA, WNT10A, DTNB, UBE2J1, UBE2G1, MAN1A1, HSPA13, EDEM2, TLR10, EZR, CD79B, SPIB, FKBP11, VCPKMT, NLRP7, BLNK, BCL11A, QRSL1, ALG5, DDOST, FCRL2, BLK, KLF6, MANEA, FCRL1, RPN1, ELL2, NIBAN3, EIF2AK3, STAP1, CD79A, POU2AF1, ERN1, BANK1, KDM5D, SEC24A, NGLY1, MYDGF

Column: ncomms5649-s3.xls-B-cell-Ensembl
Genes (66): MANEA, SEC62, NIBAN3, MAN1A1, SEC24A, AMPD1, PDIA4, FCRL2, NLRP7, TRAM1, CD19, BLK, FCRL5, HSP90B1, LZTFL1, STAP1, TNFRSF17, SUB1, HSPA13, FCRL1, ELL2, SSR1, SPATS2, FCRLA, CPNE5, BANK1, RPN1, PRDM15, EIF2AK3, UBE2J1, KDM5D, EDEM2, BLNK, UBE2G1, SEL1L3, TXNDC15, FBH1, TXNDC11, NGLY1, TENT5C, MS4A1, VPREB3, EAF2, KLF6, TCL1A, TRAM2, PNOC, NXPE3, EZR, WNT10A, BCL11A, MZB1, OSBPL10, EME1, MYDGF, CD79B, KLHL14, CD79A, TMEM156, FKBP11, TLR10, GPRC5D, QRSL1, DERL3, TCF3, POU2AF1

Column: ncomms5649-s3.xls-DC-Name
Genes (48): CD1B, CHST7, NFXL1, BLOC1S6, IFIT1, IFIH1, HLA-DRB4, GGTA1, PDCD1LG2, OAS1, CXCL11, DCANP1, ABTB2, SLC27A3, CD1E, MMP12, NUB1, CRLF2, CBR3, TTYH2, CD86, CCL17, TBC1D13, HMOX1, RAB9A, MX1, HMG20B, NUP62, NECTIN2, CD1A, FSCN1, POGLUT1, TRAFD1, ARHGAP22, ADAM12, NAGPA, GRSF1, SPRED2, NT5C3A, RASSF4, CLIC2, USP18, NR4A3, N4BP2L1, CNOT10, ALOX15, MOB1B, CCL13

Column: ncomms5649-s3.xls-DC-Ensembl
Genes (53): TBC1D13, CD1E, CERS6, CHST7, RAB9A, SPRED2, POGLUT1, CNOT10, ALOX15, CD86, CCL13, NEURL3, IFIT1, C17orf58, NUB1, USP18, IFI6, ADAM12, AKT1S1, BLOC1S6, HMG20B, MX1, N4BP2L1, GGTA1, CLEC10A, CBR3, OAS1, CLIC2, IFIH1, SLC27A3, NAGPA, NR4A3, HMOX1, ARHGAP22, H6PD, GRSF1, KDM2B, RASSF4, NFXL1, TRAFD1, NECTIN2, TTYH2, ZNFX1, CD209, FSCN1, ABTB2, NT5C3A, MOB1B, NAA25, CD1A, PDCD1LG2, CCL17, SIGLEC1

Column: ncomms5649-s3.xls-Lymphoid-Name
Genes (155): PIM2, STT3A, MED23, CEP128, GPR18, DDX21, PTGDR, POLR1B, GNLY, PCNA, GIMAP5, ICAM2, CENPH, TMC6, GNG2, MCM7, TRMT6, NUSAP1, PPP4R3A, RPIA, ITK, PRDM2, PTPN7, BHLHE40, LCK, STIP1, ATAD2, UHRF1, SRSF2, DKC1, DUT, SH2D2A, TBX21, KLF12, NLRC3, NUDT21, BTN3A2, APOBEC3A, RRM2, IFI16, P2RX5, KLRG1, NDFIP2, MCM2, PAPOLA, CHST12, ZAP70, FCRL3, NOP58, SAMD3, LIF, MCM10, RACGAP1, NKG7, SMC4, FEN1, SYNE2, TIFA, XCL1, C1QBP, KIF2C, STAT4, GZMM, ASXL1, PA2G4, MAP4K1, SERBP1, DEFA4, NIFK, SLC7A5, BACH2, PTPRCAP, MAD2L1, GZMB, IL32, CENPK, PPP1R2, KLRC4, GMPPB, MCM6, CISH, FBXO5, PASK, RPA3, NCR3, WDR4, RIOK1, SGO2, DNAJC1, ATM, CD2, CD69, TOP2A, CCND2, TNFRSF18, PRF1, BUB3, TMC8, S1PR5, PAICS, CBX3, KLRB1, SDF2L1, HAUS6, ANP32E, FASLG, MRTO4, IL2RB, PTPN4, MGAT2, TCF19, SNRPA1, BATF, GTPBP4, PRKCH, CBLB, SP100, TYMS, PDK1, SMC2, KLRD1, CTSW, SOS1, CKS2, GZMA, AIM2, BCL11B, LTA, HELLS, CDC25B, HMGB1, PTTG1, FCMR, ADGRG5, CCDC167, SUN2, BUD23, CD247, RFC4, FUS, RASGRP2, EOMES, ARL4C, DIP2A, ITGB7, ZBP1, BTLA, CD160, ARPC5L, CD27, CD7, CARD11, IFNG, LYAR, ZC3HAV1

Column: ncomms5649-s3.xls-Lymphoid-Ensembl
Genes (184): RASAL3, BUD23, MAD2L1, PPP4R3A, CHAC2, ZC3HAV1, DTL, FUS, CD160, GZMB, LYAR, PNO1, TNFRSF18, DENND2D, IL32, ATM, PRKCQ, CARD11, CISH, IL2RB, SRSF2, SKA2, RACGAP1, CCND2, RASGRP2, ANKRD28, FEN1, SNRPA1, TMEM64, PDK1, MCM7, RIOK1, NLRC3, PVRIG, DKC1, CENPK, PRKCH, RRM2, TBX21, PTPN4, PTTG1, KIF2C, PRF1, C1QBP, PTPN7, DCAF13, ARL4C, P2RX5, CENPU, WDR4, ZNF394, NDFIP2, MAP4K1, CCDC167, BCL11B, APOBEC3B, SLC7A5, CBX3, SEPTIN1, PA2G4, TMC8, DNAJC1, LIF, SDF2L1, ARPC5L, BATF, CD96, PAICS, PCED1B, PRDM2, BTN3A2, PTGDR, RFX7, ANXA2R, TMC6, GZMA, TIGIT, CD7, MGAT2, TYMS, MEX3C, NUDT21, POLR1B, PPP1R2, ADGRG5, CDK6, S1PR5, ATP8B2, LY9, CTSW, HAUS6, STAT4, DIP2A, CHST12, STIP1, GIMAP6, PHF19, PIK3IP1, ITGB7, AIM2, SAMD3, TRMT6, TMIGD2, BHLHE40, CBLB, SP140L, RNF125, SERBP1, CENPW, IFNG, SMC4, PCLAF, BACH2, FANCD2, NIFK, RPIA, TAF4B, NKG7, GLCCI1, RPA3, GPR18, SMC2, FGFBP2, MRTO4, SYNE2, ANP32E, GPATCH4, ERI1, GZMM, PCNA, IKZF2, SH2D2A, CEP128, DDX21, CENPH, HELLS, CD247, PASK, NOP58, ICAM2, TMPO, BUB3, CD27, CMC1, LCK, ASXL1, ZBP1, MED23, MCM2, TIFA, KLRD1, DERL1, KLRG1, KLF12, CD2, SGO2, ITK, GIMAP5, EOMES, PTPRCAP, CD69, KLRB1, NUSAP1, TSEN54, ZAP70, CDC25B, PAPOLA, RFC4, MCM6, FBXO5, GTPBP4, FCMR, SUN2, CKS2, GNG2, GNLY, TOP2A, PYHIN1, DEFA4, ZNF600, MCM10, DUT, SP4, GZMH

Column: ncomms5649-s3.xls-Monocyte-Name
Genes (55): CTSL, LRRFIP1, CDK5RAP2, MMP14, GPR84, NRIP3, RPEL1, CTSD, NPC1, IER3, IL24, MPEG1, CD1D, SLC31A1, MMP9, CCL24, CXCL5, PRAM1, CYBB, PPBP, CXCL1, EREG, IL6, SERPINB2, MMP1, SERPINB9, PLAUR, SLC3A2, ZFYVE16, BHLHE41, TCIRG1, GNA15, PTX3, VCAN, IL19, PFKFB3, CXCL3, DUSP6, SERPINB7, IL36G, GSDME, IL3RA, TFPI2, AP1S2, IL1A, IL1B, MS4A6A, PPIF, IRAK2, CLEC5A, MMP19, HBEGF, IL1RN, SNX9, GJB2

Column: ncomms5649-s3.xls-Monocyte-Ensembl
Genes (58): PPBP, AP1S2, GLIS3, SERPINB9, CASP1, GSDME, EREG, MS4A6A, IRAK2, PNPLA8, CTSL, NRIP3, MMP14, IL1B, IL24, MMP9, DUSP6, PLD1, PHACTR1, TCIRG1, PFKFB3, MMP19, SERPINB7, PRAM1, CXCL5, CYBB, MTF1, SLC3A2, IL1RN, CD1D, IL6, BHLHE41, PTX3, CCL24, CDK5RAP2, IL1A, PPIF, GPR84, IL36G, SLC31A1, IL19, HS3ST3B1, DNAJC5B, SERPINB2, SNX9, TFPI2, HBEGF, NPC1, ZFYVE16, IL3RA, CXCL3, GNA15, PID1, MMP1, CTSD, SRC, PLAUR, PLD3

Column: ncomms5649-s3.xls-Multiple-Name
Genes (475): ALOX5, NIN, HNRNPC, SASH3, EIF2S3, OSM, SNAP23, SELL, CYRIB, THEMIS2, MBP, INIP, NFKB1, CXCR4, RAB24, PREX1, CXCL10, MLEC, GLIPR2, RUNX3, CD52, OAS3, WIPF1, XPO5, PSMB2, LCP2, STK17A, SH3BP5, DAPP1, IRF7, USP10, AKAP13, CRTAM, LRRC8C, CKAP4, BLOC1S4, ALYREF, IRF2, SLC25A16, TNF, LPXN, NUP58, FIGNL1, DHX36, FLI1, PRMT2, CCL8, SYNCRIP, ZNF217, CSK, DYRK2, TIGAR, IFI44L, NSD3, MACROH2A1, TGOLN2, IL2RA, STAG2, CCL4, ILF2, AGO2, LTB, IL18RAP, CBL, SP110, EVL, PRRC2C, ZNRF1, PTPRC, GPATCH2L, ALG2, LAPTM5, RELB, CXCL8, IER5, CASP2, PTPN22, CD44, MEFV, KMT2C, BMAL2, THRAP3, FBXO6, CCR5, CD38, IL2RG, TRPV2, MCL1, IL10RA, CCL1, TSEN15, KPNA2, SWAP70, CTSS, WAS, CD300A, FCER1A, ZFP36L2, BPTF, CST7, RUNX2, CKLF, RASA2, SLA, RNASE6, ADA2, ANP32A, PTP4A2, PDXK, CASP3, RIPOR2, BATF3, VASP, CXCL9, PLXNC1, JAK3, MBD2, SRSF1, KRAS, LSP1, RALA, OAS2, KDM4B, IRF5, KBTBD2, NCK1, C1D, CORO1A, CD84, CHST2, HLA-DOB, NETO2, APOBEC3G, ENTPD1, PPP1R18, DEF6, TNFRSF4, RASSF5, CD58, USP1, RAP2C, SINHCAF, AGPS, RIN3, ARHGAP15, DENR, SYNRG, NR3C1, EIF5B, KIF2A, TPP1, FGR, IRF8, TARDBP, TFRC, LAT2, CASP8, KCTD20, CNOT6L, STK26, TNFAIP3, SART3, PRG2, CD48, MOB1A, ITGA4, CDC42, SPDYE1, EXOSC3, EIF1, STX11, MIS18BP1, HNRNPD, FDX1, REL, QPCT, TNFAIP6, CAB39, EDEM3, MTHFD2, TOR3A, ZBTB1, UPP1, POLE3, IL7R, WTAP, IFIT3, ARHGAP9, HCST, PI3, SSH2, ADAM19, CYBA, CYTIP, NUP153, UHMK1, KDM5A, GGNBP2, GPR65, NKTR, SMCR8, CCNY, SLAMF7, YY1, UBXN4, CALHM6, ACAP1, SKAP2, EED, MAPKAP1, RAB30, DNAH3, CHORDC1, SMC1A, NIPBL, NUS1, CSF1, KPNB1, UCP2, H2AZ1, DEDD2, BRD2, SLC2A3, S1PR4, FGD3, SLAMF1, IL23A, CCL5, ZCCHC2, SELPLG, SEC14L1, CYTH4, IDS, ST8SIA4, ADAM8, CX3CR1, FMNL1, PELI1, CD164, RCBTB2, GIMAP7, IFNAR2, FLOT2, MBNL1, USF3, GLIPR1, GBP1, LCP1, MFNG, PSMD11, PARVG, PIM1, RBMS1, SUPT16H, LIMS1, TM6SF1, NAV1, GPR132, ARPC5, SOCS1, SYK, NLRC5, RBM39, NCOA3, MYO1G, TBL1X, STK38, CDC5L, CCR7, SLC44A1, LY96, ICAM3, MED30, STK10, TSC22D3, MAP3K8, USP3, STAT5A, TRIM38, MIF4GD, NMI, IFI35, TFEC, TRAF1, IFI16, ITGB2, C21orf91, TRAF3IP3, MCOLN2, PRDM1, FABP5, KCNK6, YWHAB, DCUN1D1, MBD4, ABI1, NAGA, IQGAP1, CCL20, KLHL6, COTL1, IRAG2, CAMP, WDR1, TRIM69, HLA-A, GNB4, G6PD, SAMSN1, PPHLN1, NMT1, SCD5, MARCKS, BACH1, CTSC, SF1, HNRNPR, CYLD, CSF2, AKNA, LRRN4, TNFRSF9, SLC26A11, KBTBD8, EGLN1, CDKN2D, CSNK1G1, CD37, PRPF40A, DNMT1, PGK1, EIF5A, IFI44, GPR171, PIK3CD, IL16, CYTH1, STK4, RGL4, DUSP4, CCT2, MARCHF7, CD83, EVI2B, ITGAM, RAC2, PLEK, USP16, TNIP3, PXN, NCKAP1L, HERC5, TNFRSF1B, TDP1, DOCK2, CFLAR, STK17B, TRERF1, GRB2, PTGER2, TBL1XR1, SLC15A4, GPR183, M6PR, PDE4B, ASF1B, CYSLTR1, IL4R, ZC3H15, SCAF11, ADCY7, HECA, ST6GALNAC4, RHOH, ERO1A, FAS, DUSP5, CLEC2D, IL17RA, HMGB2, DDX39A, PIK3R5, NDE1, CUL1, RAB37, CD40, MX2, BIRC3, DYNC1H1, DDHD1, INPP5D, BAZ1A, RGS19, SH2B3, MRPS10, TAP2, ZC3H7A, SSH1, RBL2, CDC42SE1, GBP5, GSPT1, RASGRP1, CELF2, UBN1, RBM17, ITGAL, TAP1, ARL2, ACAP2, CD1C, SNX2, PTPN1, TGFB1, TANK, SIAH2, NIP7, SMNDC1, IRF4, HIPK2, LY75, MCM5, GPANK1, EFTUD2, CCR1, TNFAIP8, MAN2A1, SAMHD1, TMED9, CRLF3, SLC16A6, TLE3, APBB1IP, RNF34, GMIP, RLN3, LFNG, DOCK8, RGS1, DNTTIP2, FCGR2B, P2RY8, GIMAP2, UBE2F, TNFSF8, NSMAF, EVI2A, STAT1, TRADD, BIN2, SSR3, CDV3, PTPN6, PAK2, CDC50A, NOTCH4, CLEC2B, ACTR2, LILRB1, TGFA, SRRM2, HCLS1, G2E3, HAVCR1, MTDH, PMAIP1, ELF1, MYO1F, MYLIP, IGF2R, RSAD2, RASGRP3, HSP90AA1, CAP1, IFIT2

Column: ncomms5649-s3.xls-Multiple-Ensembl
Genes (560): CSNK1G1, MTDH, GIMAP2, TARDBP, USP3, TMED9, JAK1, ADAM8, SMC1A, LAT2, ZC3H15, RBM17, STK38, CREBRF, EIF5A, YWHAB, AKNA, G6PD, PARP9, PRDM1, CD1C, ARHGAP15, MOB1A, PAK2, NAGA, TLE3, USP10, SLC25A16, MBD4, PIAS1, HVCN1, SUPT16H, PGK1, SMAP2, PATL1, LSP1, NRROS, SEC14L1, SELL, KMT2C, RAB37, IFI35, M6PR, RCBTB2, ENTPD1, GPR183, TRAF3IP3, RBM39, TOR3A, IL7R, CD38, CD40, IGFLR1, IRF7, EIF4E3, STK26, KBTBD8, GPR171, RAC2, RGS19, ST8SIA4, FBXO33, ZC3H7A, RGL4, CLEC2D, SAMD9, KIF2A, BMAL2, CHST2, STAT1, CKLF, PRMT2, C4orf46, REL, IQGAP1, IGF2R, CSF2RB, HECA, KLHL28, DDX17, TNFRSF4, XPO5, AKIRIN1, TRIM38, CCL1, SRP72, NBN, NETO2, CUL1, AKAP13, HCLS1, PTPRC, ITGA4, SEMA4D, UBE2F, NABP1, MPZL3, ZNRF1, STK10, NUP58, IL10RA, PIK3CD, CCNY, ADA2, RFLNB, NR3C1, CSK, INIP, FXYD5, CXCR4, HMGB2, MEI1, RICTOR, GLIPR1, EDEM1, UPP1, MCUB, CDV3, CCAR1, CRTAM, ELF4, GMIP, AGPS, DYRK2, CYBC1, BOD1L1, TAGAP, CAMP, MRPS10, INPP5D, PTPN1, SLC16A6, ARMH1, CKAP4, CAB39, NMT1, RUNX3, RAB8B, LYST, TDP1, OSBPL8, MARCHF7, PDXK, DOCK8, MTHFD2, NUP62, RAB11FIP1, LRRC8C, SLC44A1, NFKB1, DAPP1, RHBDD1, CCR1, CYLD, FBXO6, SLFN5, PARVG, PDE4B, RIPOR2, MACROH2A1, GIMAP7, CNOT6L, TNFRSF9, SHKBP1, H2AZ1, CFLAR, LPXN, HAVCR2, RAB24, ZFP36L2, CYTH4, DHX36, ZBTB1, MBD2, MFNG, GPR65, CAP1, QSER1, CD84, PSMB2, RBM22, POU2F2, GMFG, PTGER2, KPNB1, IFIT2, COTL1, LIMS1, CXCL9, ISG20L2, RASGRP1, NLRC5, MIS18BP1, CR1, CYTH1, NCOA3, UHMK1, GPR132, KCTD20, QPCT, C3orf38, DUSP4, RNF166, CDKN2D, IL4R, GTPBP3, ANKRD13A, FLOT2, ACAP2, ANP32A, RSAD2, ACTR2, TSEN15, SOCS1, KBTBD2, RRP1B, ARHGAP25, EAF1, CD83, DTX3L, RAPGEF1, ELF1, APBB1IP, CARD19, S1PR4, BAZ1A, HNRNPC, EIF5B, TMEM33, P2RY8, CALHM6, ARHGAP30, BLOC1S2, CCL8, TRIB1, DEDD2, CYRIB, NUS1, SNAP23, CYBA, CYSLTR1, SRSF1, NKTR, SART3, SMCHD1, TNFRSF1B, DNTTIP2, IRF8, VASP, BLOC1S4, MB21D2, SSH2, OSM, IFI44L, IL2RG, MAPKAP1, FIGNL1, RASA2, TIGAR, SELPLG, ARPC5, MBP, FAS, FOXN2, COMMD2, FLI1, PREX1, SEPTIN6, EVI2B, ITGAM, BACH1, PTPRJ, DEF6, C1D, SAMD9L, CTSS, RCSD1, TFRC, ITPRIPL2, MTPAP, PLXNC1, CWF19L1, TANK, CXCL10, MITD1, NCKAP1L, HNRNPLL, WIPF1, KDM4B, ENO1, LFNG, GIMAP4, HERC5, SLAMF1, TNIP3, PLEKHA2, WAS, ERO1A, BCL2L11, ADCY7, RNF213, MAN2A1, ATL3, FNIP1, HNRNPD, PPM1M, IL18RAP, PARP8, THEMIS2, DDHD1, RBMS1, PTPN6, CPSF2, CSF2, IKZF1, MYO1F, STAG2, RUNX2, BIRC3, CBL, FGD3, MED30, DDX39A, PRRC2C, ST6GALNAC4, TRIM69, FNBP1, SCAF11, ERICH1, NMI, MOB3A, ARRB2, SP110, KRAS, YY1, EXOSC3, RYBP, IL17RA, POLE3, MX2, ABI1, PRPF38B, EFTUD2, SNX2, SPDYE1, RNASET2, CDC50A, EGLN1, YRDC, GRB2, G2E3, ZNF217, PTPN22, TGOLN2, ARHGAP45, IFNAR2, ITGB2, CSGALNACT2, SLA, DOCK2, USO1, IRF2, BPTF, TNFAIP3, RNASE6, STK17A, MCMBP, HDIP1, GLIPR2, RHOH, TRAF1, IL23A, CCDC88B, LAPTM5, DENR, THRAP3, SAMHD1, SWAP70, RFTN1, FERMT3, SNX15, SFR1, DPH3, UBXN4, DCUN1D1, CEP152, KDM5A, IER5, TRERF1, SIAH2, WHAMM, IL2RA, GPR68, CASP8, CCR7, TENT2, FMNL1, CANX, NSMAF, ASF1B, TAOK1, NAA50, IFI44, IL27RA, DNMT1, MLEC, GSPT1, RAP2C, KATNBL1, NAV1, CASP2, USP1, FGR, CD300A, UBE2Z, XAF1, CD44, METTL21A, CHST15, TGS1, SKAP2, TMEM209, SARNP, C21orf91, CCT2, EED, UCP2, TGFA, TMEM71, SLC43A3, ALG2, SSR3, HIPK1, NCK1, CDC42, IKBIP, RC3H1, DNAJB14, HERPUD2, GBP1, SLC7A1, TMEM167A, RESF1, LCP2, SGPP2, NUP153, IDS, PPHLN1, TBC1D10C, TNFAIP6, NECAP2, RASGRP3, PLEK, SLC25A40, OSTM1, LRCH4, TM6SF1, IRAG2, PTBP3, EDEM3, USF3, SH3BP5, CD37, CD48, ICAM3, CORO1A, UBN1, DUSP5, SRRM2, NIPBL, CELF2, ZNF207, IRF4, ITGAL, RIF1, FCER1A, EVI2A, WASHC4, RBL2, WDR1, RASA3, RALA, TFEC, RIN3, CST7, SAMSN1, BATF3, CXorf38, ARL6IP6, ISG20, PRPF40A, USP16, SLAMF7, CD164, FYN, CASP3, CYB5R4, NSD3, HCST, SYK, WTAP, ILF2, BIN2, ZCCHC2, DYNC1H1, PSMD11, IL16, SMNDC1, RELB, PI3, STK4, KLHL6, MBNL1, CXCL8, ADAM19, SASH3, MCOLN2, HNRNPR, TPP1, NIN, TBL1X, EPB41, NIP7, MIF4GD, SUSD1, TGFB1, ADPGK, CX3CR1, CLEC2B, GNB4, GNPTAB, TPRG1, FCGR2B, ACAP1, IFI16, MYLIP, SYTL3, SLC15A4, TRADD, AGO2, CCL20, PMAIP1, TRPV2, LCP1, N4BP1, CD52, ARHGAP9, SLC26A11, EIF2S3, CYTIP, LY96, IRF5, TSC22D3, SMCR8, FYB1, EFHD2, CDC42SE1, CHORDC1, TCTN2, MCM5

Column: ncomms5649-s3.xls-Myeloid-Name
Genes (204): SLC36A4, NAGK, SLAMF8, FEZ2, SLC2A6, UGCG, ADGRE2, LYN, LST1, ACP5, PI4K2A, SLC7A11, RNF13, TM2D2, JMJD1C, CLEC4A, SLC16A3, PPT1, WNT5A, ADAM17, CAMK1D, HSPA6, FPR2, ITGAX, GRAMD1A, SGK3, JAML, CSF1R, LILRB2, TXNRD1, NIBAN1, FGL2, SPI1, PITPNA, ARHGAP26, HPSE, IDO1, TNFSF13B, IL15, BLVRA, DSE, NFAM1, FRAT1, ATP2B1, CORO1C, SLC11A2, NRP2, PPM1F, LITAF, TRIM25, GMFB, DPEP2, GNG10, CFP, VSIR, PTPRO, STAB1, NPL, CSF3R, MNDA, MS4A7, FCN1, NLRP12, SRXN1, ARHGAP18, BANP, PICALM, GM2A, PGD, PLEKHB2, RDX, MMP25, MBD6, BCL6, USP15, RHOG, TLR1, MSC, GLA, MEGF9, CLEC7A, NRBF2, PILRA, PLA2G7, NINJ1, IL6R, FPR1, TIMP2, LILRA1, S100A9, INHBA, AMPD3, GNS, ACER3, GRINA, TGFBI, C9orf72, WDFY1, CD274, NAMPT, SLC11A1, ASAP1, S100A12, HCK, NUP214, ATP6V1C1, CPM, TREM1, TLR2, PTEN, EBI3, SCO2, RASAL2, GCA, EMILIN2, SPRED1, CLEC4E, FLVCR2, BID, RIPK2, CSF2RA, RASSF2, NCF2, DPYD, CCL19, PTAFR, CREG1, SLC49A4, ARAP1, MAP3K4, MAFB, ZNF467, RASGRP4, TMEM138, KCTD12, APOBEC3A, CLN8, AP2S1, COP1, SLC25A37, LAMP1, PTGS2, ADORA2A, UBE2D1, RELT, UNC93B1, KIAA0930, DCSTAMP, ATP6V1A, LACTB, ATG7, SLC38A6, TLR8, IGSF6, CTSZ, NFE2, CPVL, IL12B, KCNJ2, CYP1B1, RAB10, ABHD2, FPR3, TNFAIP2, CDKN1A, SOAT1, RARA, SNX11, CCL22, BCL2A1, HK3, KYNU, NRP1, TREM2, CAPG, CD80, NAIP, RNF149, NEK6, OSBPL11, P2RY13, RNASE2, AIF1, C5AR1, TET2, SLC31A2, IL13RA1, TNIP1, ADAP2, FCAR, CTSB, NUMB, MAFF, STXBP2, AIFM2, ICOSLG, RRAGC, TMED7, RIT1, CEP170, RGS18, CSTA, SLC15A3, PISD

Column: ncomms5649-s3.xls-Myeloid-Ensembl
Genes (229): CMPK2, IL12B, VPS37C, RIT1, CAPG, UNC93B1, MMP25, CEP170, NPL, TXNRD1, ABL2, ADGRE3, LITAF, CPPED1, RELT, CCDC88A, TYMP, ADGRE2, CORO1C, GMFB, SLC36A4, ZNF746, SPOPL, BANP, GLT1D1, SNX11, MAFF, GRAMD1A, GAS2L3, KDM6B, GM2A, ADORA2A, OSBPL11, PLA2G7, ABCC1, TLR2, SLC38A6, MEGF9, FGL2, NADK, BCL2A1, CTSB, SGK3, SLC6A6, PTPRE, TMEM138, CDKN1A, ATP6V1C1, RIPK2, NRBF2, CLEC4A, MBD6, C9orf72, STXBP2, ATP6V1A, PLEKHB2, FLVCR2, C1orf162, GRINA, LACTB, CSF2RA, PGD, SPI1, NCEH1, TLR1, NCF2, NAGK, LAMP1, COP1, RGS18, HK3, IL13RA1, NRP1, CERT1, IL6R, LILRB2, RHOG, KYNU, RILPL2, LTB4R, INHBA, DPYD, MREG, PICALM, RPS27L, TLR8, TM2D2, FCN1, NAMPT, IL15, TRIM25, ITGB8, EHD4, VSIR, ABHD2, NLRP12, TLR4, KCTD12, ARHGAP18, CCL19, ARAP1, S100A12, ZDHHC18, TNFAIP2, JMJD1C, ALPK1, ACER3, SLC11A2, GSN, NINJ1, BCL6, WNT5A, DSE, APOBEC3A, ATP2B1, TNIP1, MFSD1, SPRED1, AK8, IGSF6, SOAT1, RARA, CFP, ASAP1, RNF19B, SLC11A1, CYRIA, FMNL2, RNF149, BLVRA, SLC7A11, FPR3, IDO1, JAML, SLC15A3, GNS, DCSTAMP, CLEC7A, UBE2D1, CLEC4E, SLC16A3, ATG7, HSPA6, FCAR, RASSF2, RNF13, ACP5, STK40, FPR1, ICOSLG, TIMP2, NEK6, WDFY1, AMPD3, C5AR1, HCK, TREM1, SPOCD1, CAMK1D, STAB1, CSF1R, PPM1F, HLX, EMILIN2, CTSZ, ARHGAP26, CLN8, MNDA, PPT1, RASAL2, TNFSF13B, AP2S1, S100A9, PTPRO, CCL22, CD274, NFE2, MSC, RNASE2, SLC2A6, NUMB, DPEP2, PTAFR, FPR2, ARL8B, P2RY13, NUP214, SLC31A2, ARRDC4, PTGS2, FSD1L, CSF3R, RASGRP4, PILRA, BID, MAFB, AIFM2, PITPNA, CREG1, CPM, CSTA, PRMT2IP, TMEM154, NRP2, GLA, DENND4C, KCNJ2, SLAMF8, ZNF467, GCA, EBI3, COLGALT1, SLC49A4, ADAP2, TMED7, NIBAN1, CYP1B1, RAB10, TREM2, MAP3K4, MS4A7, CD80, ETV6, RDX, KIAA0930, SLC66A3, TGFBI, PLBD1, CREB5

Column: ncomms5649-s3.xls-Neutrophil-Name
Genes (24): FCGR2B, CCR3, CTBS, TSEN34, RALB, ABTB1, CDA, FFAR2, NCF4, KRT23, VNN2, AMPD2, PROK2, MSRB1, MPPE1, XPO6, FRAT2, CMTM2, CLC, MBOAT7, CXCR2, PHC2, FCGR3B, FAM53C

Column: ncomms5649-s3.xls-Neutrophil-Ensembl
Genes (30): CDA, MANSC1, ABTB1, KRT23, MXD1, RALB, FRAT2, AMPD2, SLC45A4, CXCR1, XPO6, CLC, CCR3, FFAR2, CMTM2, FAM53C, MPPE1, MSRB1, CTBS, PHC2, FCGR2A, PROK2, CXCR2, MBOAT7, RNF141, CEP19, TSEN34, NCF4, VNN2, R3HDM4

Column: ncomms5649-s3.xls-NK-cell-Name
Genes (9): CLIC3, YPEL1, KIR3DL1, KIR2DL2, KIR3DL2, CD244, KIR2DS5, IVNS1ABP, KLRF1

Column: ncomms5649-s3.xls-NK-cell-Ensembl
Genes (6): KIR3DL1, IVNS1ABP, CLIC3, CD244, YPEL1, KLRF1

Column: ncomms5649-s3.xls-T-cell-Name
Genes (50): CTLA4, NUF2, MIS18A, IL9, CD8A, ZBED2, MTFR2, CDCA5, EGLN3, LEF1, CD6, CCNA2, LEPROTL1, TPX2, MELK, ASPM, LRRN3, DUSP2, RRM1, UBE2C, HDGFL3, CXCR6, CCNB1, MKI67, IL22, CD3E, DNAJB1, GPR15, LAG3, NSMCE3, IL17F, H2AX, TRIM59, DHX33, ICOS, CD8B, MTHFD1L, LDLRAP1, CD5, TRAT1, HMMR, HAUS1, GZMK, TCF7, CCNB2, CD3G, UBE2T, CD3D, ZWINT, DEPDC1

Column: ncomms5649-s3.xls-T-cell-Ensembl
Genes (58): CCNB1, UBE2T, ICOS, LEF1, MKI67, DEPDC1, LDLRAP1, CD5, CXCR6, HDGFL3, IL9, DGKA, CD3E, TRIM59, GPR15, MTFR2, HMMR, UBE2C, MIS18A, DHX33, CD3D, EGLN3, CD8B, HAUS1, CCNA2, CDK1, CCNB2, ASPM, TPX2, PRC1, DUSP2, NUF2, IL17F, TRAT1, H2AX, AURKA, LEPROTL1, MELK, LAG3, LRRN3, CD6, NSMCE3, TCF7, CD3G, DNAJB1, MTHFD1L, TAF1D, CDCA2, ZWINT, STAMBPL1, RRM1, OXNAD1, CDCA5, IL22, GZMK, ZBED2, CD8A, CTLA4
